Paper: PMC3795174
Source: Rummagene, which extracts columns of genes from supplementary tables. Genes are given as human symbols even where the study used another organism, and not in the table's order.

Column: 2012-387.nxml--Gene_name
Caption: samples (Table 1) and 98 genes were underexpressed in the more degenerated disc samples (**Table 2**)  Top 30 IVDD_DN genes with p < 0.05 and FDR < 3%KRTAP4-11OR5E1PTTTY14PPYC100RF25DPCR1LOC1002893DNAH8CSMD2KRTAP4-6HOXD11TMEM102KRTAP4-8KRTAP4-4ZNF440OR2M4TKTL1KRTAP-7KRT76C80RF12LOC1001312TFE3FRS3HHIPHTR3CELAC1LOC401097TRAV24FMO1WDR53
Genes (21): HOXD11, OR2M4, MUCL3, DNAH8, TMEM102, PPY, TKTL1, KRTAP4-6, FRS3, ELAC1, KRT76, KRTAP4-4, WDR53, FMO1, CSMD2, HHIP, KRTAP4-8, HTR3C, ZNF440, TFE3, KRTAP4-11
